Paper: PMC8175154
Gene lists read by software from the paper's tables and supplementary files (Rummagene). Names were converted to human gene symbols, whatever the organism studied; row order is not kept.

Column: molce-44-5-363.nxml--Target
Caption: (Rodriguez-Abreu et al., 2020). Other agents targeting immune checkpoint receptors are currently under investigation (**Table 2**)  Clinical trials of investigational agents on acquired resistanceSTINGJAKSTATLAG-3TIM-3TIGITBTLAVISTAOX40ICOSCSF1RTGF-bVEGFIL-1bIL-6IL-8A2ARCD73IDO1B7-H4Hypomethylating agentsHMTiHDACiAdoptive T cell therapyGenetically modified T cells
Genes (13): VTCN1, TNFRSF4, VEGFA, BTLA, IDO1, IL6, CSF1R, ICOS, VSIR, STING1, TIGIT, SOAT1, NT5E
